Paper: PMC3206313
Source: Rummagene, which extracts columns of genes from supplementary tables. Genes are given as human symbols even where the study used another organism, and not in the table's order.

Column: NIHMS235496-supplement-supp_table_3.pdf-0-Unnamed_0
Caption: PTEN and its pseudogene, we examined other cancer-related pseudogenes and genes (Table S2 and **S3**)
Genes (8): CCND3, CDK4, DNMT3A, E2F3, FOXO3, KRAS, POU5F1, PTEN
